Gene lists read by software from the paper's tables and supplementary files (Rummagene). Names were converted to human gene symbols, whatever the organism studied; row order is not kept.

Genes (17): ADRB1 CD163 CD207 CD5L CLEC1B CLEC4F FOLR2 GFRA2 HMOX1 MARCO SLC16A9 SLC40A1 SUCNR1 TIMD4 TMEM26 VCAM1 VSIG4
Column: 12967_2025_Article_7376.nxml-Table_1-Marker

Paper: PMC12639949
